Paper: PMC5261807
Gene lists read by software from the paper's tables and supplementary files (Rummagene). Names were converted to human gene symbols, whatever the organism studied; row order is not kept.

Column: pgen.1006541.s013.xlsx-TAP_results-Gene_name
Caption: (Fig 5A bottom, [51]). Finally, the kinase CK2 was also detected (Fig 5A and **S6 Table**)  List of specific partners identified and quantified by mass spectrometry (Bdf1, Bdf2 and Swr1 purifications).(XLSX)  Click here for additional data file
Genes (19): CCL14 CFDP1 DHX15 DMAP1 GTPBP4 MRPL3 MRPL4 MRTO4 PDCD11 PES1 PUM3 RPL3 RUVBL1 RUVBL2 SRCAP SRSF5 TOP2A VPS72 YEATS4
